Gene lists read by software from the paper's tables and supplementary files (Rummagene). Names were converted to human gene symbols, whatever the organism studied; row order is not kept.

Genes (47): ADRM1, ECPAS, PAAF1, POMP, PRKN, PSMA1, PSMA2, PSMA3, PSMA4, PSMA5, PSMA7, PSMA8, PSMB1, PSMB10, PSMB11, PSMB2, PSMB3, PSMB4, PSMB5, PSMB7, PSMB8, PSMB9, PSMC1, PSMC3, PSMC4, PSMC5, PSMC6, PSMD1, PSMD10, PSMD11, PSMD13, PSMD14, PSMD3, PSMD4, PSMD6, PSMD7, PSMD8, PSMD9, PSME2, PSME3, PSMG1, PSMG2, PSMG3, PSMG4, UBE3A, UBE3C, USP14
Column: pjab-85-12.nxml--Subclassification
Caption: are specifically located within the complex with C2 symmetry. These subunits are listed in **Table 2**  Proteasome subunits and proteasome-interacting proteins (PIPs) known to function as auxiliary factorsYeast (budding/fission)α type subunitsPSMA2PSMA4PSMA7PSMA5PSMA1PSMA3PSMA8β1PSMB7PSMB3PSMB2PSMB5PSMB1PSMB4PSMB9PSMB10PSMB8PSMB11ATPase subunitsPSMC1PSMC4PSMC6PSMC3PSMC5Rpn1PSMD1PSMD3PAMD12PSMD11PSMD6PSMD7PSMD13PSMD4PSMD14PSMD8ADRM1SHFM1PSME2PSME3POMPPSMG1PSMG2PSMG3PSMG4PAAF1PSMD9PSMD10KIAA0368USP14HCHL5UBE3CUBE3APARK2RAD23A/BUBQLN1/2

Paper: PMC3524306
